Paper: PMC11929800 (part 5 of 5)
Gene lists read by software from the paper's tables and supplementary files (Rummagene). Names were converted to human gene symbols, whatever the organism studied; row order is not kept.

Column: 41467_2025_58159_MOESM25_ESM.xlsx-Sheet1-Unnamed_2
Genes (626): ABCA2, ABCB9, ACAD9, ACE, ACTR3B, ADAM12, ADAMTS2, ADAP1, ADAT3, ADGRA1, ADGRB1, ADGRL1, ADORA3, ADPRHL1, AFG2A, AGAP1, AGAP3, AHRR, AJM1, ALMS1, AMPD3, ANK1, ANKRD11, ANKRD13B, ANKRD13D, ANKRD27, ANKRD30BL, ANO8, AOPEP, AP1M1, AP2A1, AP3D1, APPL2, ARAP2, ARHGAP12, ARHGAP39, ARHGAP44, ARHGEF18, ARHGEF37, ARID1B, ARID5A, ARRDC1, ASB13, ASCL2, ASGR1, ASS1, ATAD3A, ATF2, ATG4C, ATM, ATP11A, ATXN1, B3GNT7, B4GALNT4, BAHCC1, BAIAP2L2, BANP, BAZ2B, BCAS4, BCL7A, BCR, BICRA, BRSK2, BTBD17, BTBD2, C12orf43, C16orf95, C2CD2L, C2CD4C, C2orf81, C8orf90, CACNA1A, CACNG7, CAMK1D, CAMTA1, CAPZB, CARNS1, CARS2, CASZ1, CAVIN3, CC2D1A, CCDC12, CCDC124, CCDC57, CD160, CD6, CD82, CDC37, CDC42BPB, CDKN3, CDYL, CEP112, CEP192, CFAP44, CFAP46, CFAP74, CHMP1A, CHPT1, CHRD, CHST12, CHST3, CHST8, CHSY1, CIROZ, CLASRP, CMIP, CNGB1, CNN1, CNTN3, COL26A1, COL4A2, COL9A2, COL9A3, COTL1, COX10, CPEB3, CPNE7, CPSF1, CPT1A, CRB1, CREB3L3, CREBBP, CRHBP, CRMP1, CRTC1, CRYL1, CSNK1D, CSNK1G2, CSRP1, CTBP2, DCPS, DDX23, DDX54, DENND2B, DEPDC1B, DGKZ, DHX30, DHX37, DISC1, DLGAP1, DMTN, DNAL4, DNASE1L2, DND1, DNMT1, DOCK1, DOCK9, DOHH, DOT1L, DPF3, DPP6, DST, DTNB, DUS1L, DUSP16, DYNLRB1, EIF3B, ELFN2, ELL, EML5, ENTPD6, EP400, EPHA8, ERICH1, ERN1, ESR1, ESYT2, EVI5L, EXD3, FAM110B, FAM53A, FANCA, FARSA, FBLN1, FBLN2, FBRSL1, FGD4, FGD5, FGFR2, FLNB, FN3KRP, FOXK1, FOXK2, FOXN3, FSCN1, FSD1L, FUBP3, FUOM, FZR1, GAD1, GAK, GAL, GAL3ST2, GALNT2, GAN, GAS6, GAS7, GASK1B, GATAD2A, GCN1, GFOD2, GFRA2, GGT5, GIT1, GLI4, GLS, GLS2, GLT1D1, GMDS, GNA11, GNA12, GNG7, GNMT, GPX4, GRAMD1A, GRID2IP, GRIK5, GSG1L, GSK3A, GSTP1, GYS1, HAGH, HAPLN4, HCN2, HDAC4, HEXD, HGSNAT, HIPK2, HS2ST1, HSD17B3, HSF1, IDUA, IFT140, IGDCC3, IGF1R, IGFBP4, IKBKB, IL17REL, ILF3, INO80, INPP5A, INPP5D, INPP5F, IRAK2, IRF2, IRGM, ISOC2, ITGA2B, ITPKB, JAKMIP1, KANK1, KATNIP, KCNF1, KCNH2, KCNH3, KCNJ11, KCNN1, KCNT1, KDM4B, KIAA0232, KIF13B, KIF17, KIFC3, KIRREL3, KLHL26, KMT2C, KNDC1, KREMEN2, LAMC3, LANCL2, LATS2, LETM1, LHFPL2, LIAT1, LMF1, LNX2, LPIN1, LRP5, LRRC20, LRRC45, LRRC4B, LRRC63, LSM4, LTBR, LY6D, LZTS3, MACROD1, MAD1L1, MAEL, MAG, MAML1, MAN1C1, MAN2C1, MAP3K10, MAP7D1, MAPK8IP2, MAPK8IP3, MARCHF2, MARCHF3, MAST1, MAST2, MBD3, MCF2L, MCM2, MCRIP1, MDH2, MED25, MED27, MEGF8, MELTF, MICAL3, MIGA2, MINK1, MLST8, MMRN1, MORN1, MROH1, MRPL28, MRPL3, MSI1, MSI2, MTCL2, MTFR1, MUC5B, MVK, MVP, MXRA8, MYH14, MYO1C, NBEA, NBL1, NCAM2, NCKIPSD, NCLN, NDRG4, NECAB2, NEK11, NF1, NFATC2, NHLRC1, NICOL1, NKAIN1, NKX6-3, NLGN1, NMT1, NOSIP, NOTCH1, NPRL3, NPY, NR1D2, NRBP2, NSD1, NTNG2, NUDT14, NUP210, OAT, OGFOD3, OPLAH, OSBPL9, OSTM1, OVOL1, P4HB, PABPC4, PACS2, PADI2, PAK4, PALS2, PANX2, PAOX, PAQR8, PARD6G, PC, PCBP3, PCNX1, PCNX2, PCSK4, PCSK6, PDE10A, PDLIM7, PDZD2, PEAK1, PEX14, PFKFB4, PGBD2, PHF3, PIEZO2, PIK3R5, PIP5K1C, PKD1L2, PKN3, PLCG2, PLCH2, PLCL1, PLEC, PLOD1, PLPPR2, PLXNA4, PMEPA1, PNMA8B, PNPLA5, PNPLA6, POLN, POLR2F, PPARD, PPP1R12C, PPP2R2D, PPP4R1, PPP6R2, PRDM10, PRKAR1B, PRKCE, PRKCZ, PRKDC, PRKN, PRR5, PRSS56, PSEN2, PTCH2, PTH1R, PTPA, PTPN21, PTPN23, PTPN4, PTPRN, PTPRN2, PTPRS, PYY, RAB40C, RAD51B, RAD52, RAD9A, RADIL, RALGPS2, RANBP1, RANBP9, RAP1GAP2, RAPGEF2, RASGEF1C, RBM33, RCC1L, RETREG1, REXO1, RFNG, RFX1, RNF126, RNF130, RNF213, ROR2, RP1L1, RPS6KA4, RPTOR, RTN1, RTN4RL1, SAMM50, SBK1, SECISBP2L, SECTM1, SEMA4D, SEMA5B, SEMA6C, SEPTIN5, SEPTIN9, SERTAD2, SETD2, SFMBT2, SH2B2, SH2D3C, SH3BP4, SH3GL1, SH3PXD2A, SH3PXD2B, SHANK3, SHH, SHKBP1, SIPA1L3, SLA, SLC25A10, SLC25A26, SLC25A4, SLC25A42, SLC38A2, SLC39A11, SLC49A3, SLC71A2, SLC8B1, SLC9A3, SLMAP, SMAD3, SMARCA4, SMARCAD1, SMCO4, SND1, SNRPA, SNX29, SNX8, SOD3, SP4, SPACA9, SPAG7, SPAST, SPATA13, SPECC1, SPINT2, SPIRE2, SPPL2B, SPTBN4, SQSTM1, SRC, SREBF1, SRP68, SSBP3, SSC5D, ST18, STK11, STK40, STXBP4, SUGP1, SUMO3, SUPT5H, SYNE3, SYNJ2, TAB1, TAFA5, TANC1, TBC1D14, TBC1D20, TBC1D22A, TBC1D24, TBC1D5, TBCD, TBXA2R, TCF3, TECR, TESMIN, TFCP2L1, TIAM1, TICAM1, TIMM44, TLR5, TMCC2, TMEM120B, TMEM143, TMEM175, TMEM184B, TMEM259, TMEM53, TMTC2, TNFRSF25, TNFSF9, TNIP1, TNRC18, TNRC6C, TNS3, TOP1MT, TOX2, TPRG1, TRAPPC10, TRAPPC9, TRIM62, TRIP12, TRPM2, TRPM4, TRPV2, TRRAP, TSC2, TSGA10, TTC28, TTYH3, TULP4, TYW1, TYW1B, UBE2J2, ULK1, UNK, UNKL, UROC1, USP31, USP36, USP42, VHL, VPS13B, VPS13D, VPS51, VTI1A, VWA1, VWA8, WASF1, WDPCP, WDR27, WDR49, WDR86, WIPI2, WNT7B, WWTR1, XXYLT1, ZBED4, ZBTB17, ZBTB20, ZBTB46, ZC3H12C, ZC3H18, ZC3H4, ZCCHC14, ZDHHC1, ZDHHC14, ZEB1, ZFHX3, ZFPM1, ZFR2, ZFYVE28, ZHX2, ZNF316, ZNF438, ZNF500, ZNF512B, ZNF516, ZNF574, ZNF638, ZNF689, ZNF704, ZNF787, ZNF831, ZNF835, ZSCAN18, ZSWIM4, ZSWIM5

Column: 41467_2025_58159_MOESM27_ESM.xlsx-Sheet1-Unnamed_4
Genes (6): CBX7, ETHE1, MMAB, MT1X, SLC25A24, ZFYVE28

Column: 41467_2025_58159_MOESM28_ESM.xlsx-Sheet1-Unnamed_4
Genes (75): ABCA2, ADCY9, ANKRD13B, ATP2A1, B3GNT7, BAHCC1, BTBD2, CARNS1, CC2D1A, CERCAM, CFAP74, CHD7, COL9A3, CPSF1, CSNK1D, CSNK1G2, DNMT1, DOHH, DOT1L, ELL, F2, FCHO1, GPATCH3, HCN2, HDAC4, HSF1, IL17REL, ITGA2B, MAPK8IP3, MBD3, MIGA2, MINK1, MIOX, MMAB, MORN1, MTCL2, MYBPC3, MZB1, NR1D2, ORAI2, OSBPL2, P4HB, PIP5K1C, PLCH2, PLEC, PNPLA6, QRICH2, RAB40C, REXO1, RFX1, RHBDF2, SCARB1, SECTM1, SH3GL1, SLC25A10, SLC39A3, SLC9D1, SPOCD1, SRP68, SSC5D, TBXA2R, TECR, TIMM44, TOGARAM2, TYK2, VPS51, VWA1, VWA8, WWTR1, ZAN, ZBTB46, ZFYVE28, ZNF343, ZNF689, ZSWIM4

Column: 41467_2025_58159_MOESM29_ESM.xlsx-Sheet1-Unnamed_4
Genes (159): ACADL, ADA2, ADCY7, ADGRB1, ADPRHL1, AGAP3, AIRE, ANGPTL6, ANKRD13D, AP2A1, ARRDC1, ASB13, ATP2A1, ATP2A3, B3GNT7, B4GALNT4, B4GALT2, BOK, BRSK2, BTBD2, C1orf167, C2CD2L, C8G, CACNA1A, CDC37, CEP104, CFAP74, CHMP1A, CHST15, CHST3, CIBAR2, CNGB1, COL9A3, CPSF1, CPT1B, CRAMP1, CSNK1D, CUEDC1, CYB561, DCPS, DOT1L, DUS1L, EPPK1, ERICH1, EXD3, FAM234A, FANCA, FDXR, FERMT3, FOXK1, FUOM, FUT3, GALP, GDPD3, GLI4, GNA11, GNG7, GPIHBP1, GPR12, GPX4, GRWD1, HAGH, HCN2, HIPK2, HRH3, HSF1, IFITM10, INPP5K, INTS15, ISG15, ISOC2, ITGA2B, KCNT1, KDM4B, KSR1, LAPTM5, LINGO3, LLGL1, LRRC45, LSM4, MAPK8IP2, MBD3, MCF2L, MED25, MEGF8, MIGA2, MIOX, MLST8, MROH1, MRPL28, MUC5B, MVK, MXRA8, MYBPC3, MYO1C, MZB1, NCKIPSD, NRBP2, NUDT14, OGDH, OPLAH, ORAI2, OSBPL2, OVOL1, P4HB, PANX2, PC, PDE6G, PIF1, PLCH2, PLEC, PRKCZ, PRSS56, PTPRN, PTPRS, PYCR1, RAD9A, RBBP8NL, RCOR2, RFNG, RFX1, RIN3, RNF213, SECTM1, SEMA3G, SEPTIN9, SH3GL1, SHANK3, SIM2, SLC25A10, SLC25A47, SLC26A6, SLC39A3, SNX8, SPIRE2, STAB1, STOX2, SUSD3, SYNJ2, TBC1D24, TCF3, TIMM44, TNRC18, TOGARAM2, TPRN, TRPM2, TTC7B, TYRO3, VPS51, VWA1, ZAN, ZBED4, ZC3H18, ZFPM1, ZFYVE28, ZNF512B, ZNF768, ZNF787, ZNF835

Column: 41467_2025_58159_MOESM30_ESM.xlsx-Sheet1-Unnamed_2
Genes (80): ABCA3, ACOX1, ADPRHL1, AGRN, AK1, ANKRD35, AP3D1, APC2, ARL6IP4, ATP5F1D, C2orf72, C9orf78, CBARP, CLCN7, CLPTM1, COTL1, CSNK1D, CSNK1E, CYTH4, DAB2IP, DBNL, DCUN1D2, DCXR, DHRS4, DPP6, DSTYK, EEF1A2, EMP3, EPHX1, ESYT2, FBP1, FXYD7, GFRA2, GLOD4, GPNMB, GSK3A, HGS, HTRA1, ICAM1, IFT52, KIF13B, KSR1, KXD1, LGI4, LIMK1, LRRC75A, MDK, MPST, MRGPRF, NDUFS8, NTN1, PAFAH1B3, PICK1, PIP5K1C, PLCD3, PPP2R5B, PTRHD1, RALB, RANGAP1, RGS12, RPS6KA2, RPS6KA4, RPTOR, RUNDC3A, SH2D3C, SLC25A11, SMOC1, SPOCK2, SPON1, STX1B, STX2, TAX1BP3, TECPR2, TIMP2, TRMU, TRPV2, UBB, UNC13D, UQCRC1, VWA1

Column: 41467_2025_58159_MOESM36_ESM.xlsx-Sheet1-Unnamed_1; 41467_2025_58159_MOESM37_ESM.xlsx-Sheet1-Unnamed_1
Genes (356): ABCG1, ACP4, ADAM33, ADAMTS14, ADCY9, ADGRA1, ADORA3, ADPRHL1, AGAP1, AGAP3, AKNA, ALCAM, ALDH3A1, AMPD3, ANK1, ANKRD11, ANKRD30BL, ANKRD60, ANO8, AP1M1, AP3D1, AQP3, ARHGAP12, ARHGAP39, ARHGEF17, ARID1B, ARID5A, ARL4C, ASB13, ASGR1, ASPG, ATAD3A, ATP11A, ATP2A1, ATP9A, ATXN1, AUTS2, B3GNT3, B3GNT7, BANP, BIK, BOK, BTBD17, BTBD2, BTG4, C10orf62, C16orf95, C1QB, C1QTNF8, CACNA1A, CAMTA1, CAPZB, CARHSP1, CARS2, CASZ1, CC2D1A, CCDC12, CD6, CDC42EP1, CDH10, CELA2A, CEP104, CEP192, CEP295NL, CERCAM, CFAP74, CGB5, CHST15, CHST3, CIBAR2, CLASRP, CLDN24, CLIP2, CLK4, CNGB1, COL4A2, COL9A2, COL9A3, COTL1, CPNE7, CPSF1, CPT1A, CRB2, CREB3L3, CRHBP, CSNK1D, CTBP2, CUX1, DCTD, DEPDC1B, DFFB, DGKD, DLGAP1, DNAH14, DNASE1L2, DNM2, DOCK1, DOK2, DOT1L, DPP6, DPYSL5, DRD5, ECHDC3, EGFL7, EIF3B, ERG, ERICH1, ESYT2, EXD3, FAM110B, FAM193A, FAM53A, FANCA, FBLN1, FBLN2, FBN3, FBRSL1, FBXW5, FERMT3, FGFR2, FLNB, FLRT1, FNDC11, FOXK1, FOXN4, FUT3, FZD9, GABRA5, GAD1, GAL, GALNT6, GBGT1, GDPD3, GFI1, GFRA2, GGT5, GLRA1, GLYAT, GNA11, GNA12, GNG7, GPIHBP1, GPR137B, GPR25, GRIK5, GRK5, GSTP1, GYS1, HAPLN4, HCN2, HGSNAT, HHIPL1, HIPK2, HSF1, IFT140, IGF1R, IL17REL, INHBB, IRF2, ITGA2B, JPH3, KANK1, KAZN, KCNH2, KCNJ11, KCNT1, KDM4B, KIAA1671, KIF13B, KIF17, KLHL36, KMT2C, KSR1, LATS2, LETM1, LHFPL2, LINGO3, LITAFD, LMF1, LPIN3, LRP5, LRRC63, LTBR, MAN1C1, MAP7D1, MARCHF3, MBD3, MCCC1, MCM5, MCRIP1, MDH2, MEGF8, MIGA2, MIOX, MOV10L1, MRGPRF, MROH1, MSI1, MSI2, MUC5B, MVK, MYBPC3, MYO18A, MYO9B, MZB1, NACC2, NAT10, NCK2, NCLN, NHLRC1, NIPAL3, NKX6-3, NMT1, NOSIP, NPRL3, NRXN3, NUP210, NUP210L, OGDH, OGFOD3, OPLAH, ORAI2, OSBPL2, OTULIN, OVOL1, P4HB, PADI2, PAK4, PARD6G, PAX8, PBX3, PC, PDGFRL, PDLIM7, PKD1L2, PLCG2, PLCH2, PLEKHN1, PLXDC1, PNMA8B, POLR2F, PPARGC1B, PRAMEF20, PRKAG2, PRKCZ, PRSS56, PSD4, PTCH2, PTH1R, PTPN21, PTPN23, PTPRN2, PTPRS, RAC2, RADIL, RAN, RAP1GAP2, RFX1, RHBDF2, RIMBP2, RNF112, RNF113B, RNF213, RP1L1, RPTOR, RRP1B, RTN4RL1, RYR1, SBK3, SCARB1, SCN4A, SECISBP2L, SECTM1, SEMA5B, SEMA6C, SEPTIN9, SH3BP4, SH3GL1, SH3PXD2B, SHANK2, SHKBP1, SIM2, SLC13A5, SLC22A23, SLC25A10, SLC39A3, SLC49A3, SLC8B1, SLCO3A1, SMARCA4, SNAI1, SNCG, SND1, SNX29, SNX8, SPACA9, SPATA13, SPECC1, SPINT2, SPIRE2, SPPL2B, SPSB4, SPTBN4, STAT5A, STK24, STK35, STK40, SUPT5H, SUSD3, SYNE3, TCF7L2, TFCP2L1, THAP12, TIMM44, TMCC2, TMEM175, TNFRSF1B, TNFRSF25, TNIP1, TNRC18, TNRC6C, TOGARAM2, TOP1MT, TRAPPC9, TSLP, TSNAXIP1, TTYH2, TYK2, UBE2J2, ULK1, USP36, USP6NL, VPS13B, VPS13D, VPS51, VTI1A, VWA1, VWF, WDR86, XKR5, XXYLT1, ZAN, ZBED4, ZC3H12C, ZC3H18, ZC3H4, ZCCHC14, ZDHHC1, ZDHHC14, ZFYVE28, ZHX2, ZNF469, ZNF541, ZNF76, ZNF831, ZNF835
